Source: Rummagene, which extracts columns of genes from supplementary tables. Genes are given as human symbols even where the study used another organism, and not in the table's order.

Genes (10): GAPDH, CXCL2, HUS1, RAD9A, OGG1, HMGB1, MRE11, RAD50, RAD1, IL6
Column: 13048_2025_Article_1951.nxml-Table_4-Primers

Paper: PMC12870899
